Paper: PMC11053749
Source: Rummagene, which extracts columns of genes from supplementary tables. Genes are given as human symbols even where the study used another organism, and not in the table's order.

Column: nutrients-16-01245.nxml-Table_2-Day_2
Genes (7): CD40, CD40LG, EPHA2, IL1B, IL2, KLF6, TNF
